Source: Rummagene, which extracts columns of genes from supplementary tables. Genes are given as human symbols even where the study used another organism, and not in the table's order.

Genes (229): ABCC5 ABHD8 ABI3 ADD3 ADNP AP2S1 ARHGAP18 ARID4A ARPC5 ATIC ATP8A1 AURKAIP1 B4GALT3 BBIP1 BCAS4 BIRC6 BRK1 BROX BTF3 BZW2 C17orf75 C18orf32 C1D C9orf78 CALM1 CASTOR1 CBR4 CCDC85B CCL4 CCM2 CD244 CDIP1 CEBPZOS CENPX CHD6 CHLSN CHMP2B CLK4 CLMB CLN6 CLTA CMKLR1 CNOT3 COX5A CRYZL1 CSNK2B CSTB CWC22 DAP DAPK3 DCAF1 DCUN1D1 DDX1 DDX24 DDX6 DEAF1 DHX15 DOCK5 EAF2 EAPP EDF1 ELMO1 ELP5 EMC1 EPB41 FAM174A FAM222B FAM8A1 FBXL17 FGFR1OP2 FNBP1 FOXJ3 GLOD4 GOLGA5 GPATCH8 GPBP1L1 GRAMD4 GTF2H3 GZMM HBB HK1 HMBS HPGD HTATIP2 IFNGR2 IL18 INO80D IRF2BPL JPT2 KHSRP KIAA2013 KLF3 KLHL7 LAMTOR1 LPIN1 LRRC57 LSM8 LTA LTB4R LYRM4 MAP7D1 MAPK13 MBD1 MED16 MKNK1 MKRN2 MLLT10 MOB3A MOB3C MPC1 MPI MPV17 MRPL21 MRPS10 MRPS15 MRPS6 MZT2A NCBP2 NCOA7 NDUFA5 NDUFA9 NDUFS6 NEU1 NGDN NOA1 NOTCH1 NSUN2 OAS3 OSBPL8 OSER1 OXA1L OXNAD1 PCID2 PCMTD1 PDE6D PGM2 PHYKPL PIGBOS1 PLAC8 PLEKHF1 PLEKHM2 PLSCR3 POLL POP7 PPP1R2 PPP3CA PPP4R3A PREPL PRR5 PSMD5 PSME4 PTER PTPRE RABAC1 RBSN RFT1 RIT1 RNF214 RPUSD2 RSU1 SACS SAFB SAMM50 SAR1A SARNP SCAI SCLY SDHAF2 SERBP1 SERF2 SERINC3 SERP1 SERPINB1 SF3B6 SH2D2A SKAP1 SLC14A1 SLC30A9 SMAP1 SNAPIN SNIP1 SNRPB2 SNX19 SPCS2 SPN SPRTN SRP19 SRPK1 STK10 STMP1 SUFU TAF1C TAMM41 TAOK3 TAPBPL TAX1BP1 TBK1 TCOF1 TECR TJAP1 TMEM33 TMEM63A TNF TNFRSF1A TNRC6C TRABD TRIM5 TSSC4 TTLL12 UGCG ULK4 UNC13D UQCRFS1 USP36 UTRN VAMP3 VEZF1 VGLL4 VKORC1 VPS18 WBP4 WDR46 XBP1 YWHAB ZNF32 ZNF350 ZNF394 ZNF91 ZSCAN5A
Column: CAC2-45-1123-s002.xlsx-Table_S4-Unnamed_1

Genes (74): ABCC5 ADCY3 ADCY9 ARAP1 ARPC1B ATP1B3 ATP5F1D ATP5MG BAD BATF3 CCDC7 CD52 CISD1 CLEC2D CPNE1 CTSH CTSW DEF6 DEMA1 DIP2A DYNC1H1 EAF2 EIF5A ELP2 ERAP2 EXOSC6 FAM117B FCER1G FCRL3 GCNT2 GDI2 GSDMB HLA-A HLA-DQA1 HLA-DRB1 HLA-DRB5 IFNGR2 IL18R1 INPP5D INTS3 ITGB7 KDELR2 KIR3DL1 KLRC4 LGALS9 LILRA2 LMTK1 M6PR MAPK13 ORMDL3 PFKFB3 PLCL1 PPIA PPM1N PRDX5 PRELID1 PRKCB PRMT2 PSTPIP1 RNASET2 RPA2 RPS26 SERP1 SIRPB1 SLC15A4 SPTBN1 SYNGR1 TAB1 THEMIS2 TMEM204 TMEM258 TMEM63A TRIM66 TUFM
Column: CAC2-45-1123-s002.xlsx-Table_S6-Unnamed_5

Genes (655): ABCE1 ABHD5 ABI2 ABI3 ABRAXAS1 ACAD10 ACRBP ACTB ADGRE5 ADM AFF1 AFG2A AGO1 AHCYL1 AHSA1 AKAP8L AKT3 ALDOA ALG1 ALG14 ANTKMT AQR ARHGAP45 ARID4A ARL2BP ARL4A ARL6IP6 ARMH3 ATAD5 ATG2A ATP5F1D ATP5IF1 ATP5MC1 ATP5MC2 ATP5MG ATP5PB ATP6V0E1 ATP8B1 ATR ATXN2 AURKAIP1 BABAM2 BAD BCL2 BCL2L1 BICRAL BOD1 BORCS6 BRD3OS BRD9 BSDC1 BUB3 C10orf143 C11orf98 C1orf35 C22orf39 C5AR1 C5orf15 CA2 CALHM6 CANX CAPZA1 CAPZA2 CASTOR1 CBFA2T2 CBX4 CCDC200 CCNYL1 CCPG1 CD226 CD4 CD79A CD8A CDC14B CDK5 CDK5RAP2 CEBPB CEMIP2 CEP162 CEP350 CEP83 CERCAM CERT1 CETN3 CFAP20 CFAP298 CFAP410 CFAP68 CHD2 CHMP2A CHTF8 CHTOP CIAO3 CIRBP CLASP2 CLCC1 CLK3 CLTA CLUH CNBP CNOT4 COG7 COIL COMMD1 COP1 COPS7B COQ10A COQ9 COX10 CPLANE1 CPT1A CRACR2A CRYBG1 CRYZL1 CSAD CTR9 CWC27 CYB561A3 CYB5R4 DCAF1 DCAF11 DCAF15 DCUN1D1 DCX DDA1 DDX21 DDX54 DELE1 DENND10 DERL2 DET1 DHX37 DLAT DLGAP4 DLST DMAC1 DMAC2 DMTN DNAJB14 DNAJC14 DNAJC5 DNAJC7 DNM2 DOCK4 DOHH DOP1A DOP1B DPH5 DPP4 DRG1 DTD2 DTX3 DTYMK DUSP10 DUSP12 DUSP2 DUSP7 DYNC1H1 E2F5 E4F1 EAPP EDC3 EDF1 EEF1AKMT1 EEF1AKMT2 EEF1AKMT4 EEF1B2 EEF2K EIF2B5 EIF3E EIF4A1 EIF4E EIF5B ELAVL1 EMC6 ENTR1 ERBB2 ERF ESS2 EXOSC1 EXOSC10 EXOSC4 FAM120A FAM133B FAM219A FAM222B FAM32A FBRS FBXO33 FCHSD2 FCMR FCRL6 FCSK FDX2 FGFR1OP2 FKBP4 FLI1 FLT3 FNDC3A FNDC3B FOS FOSB FRMD8 FSAF1 FXR1 FYB1 FYRD1 GABARAP GADD45A GADD45GIP1 GBF1 GDAP2 GMPPA GNL3 GNPAT GP9 GPATCH8 GPBP1L1 GPN1 GPR107 GPR132 GRK2 GRK3 HACL2 HBB HBEGF HDAC5 HDAC9 HECTD4 HK3 HMG20B HMGXB4 HNRNPD HNRNPF HNRNPK HNRNPLL HNRNPR HNRNPUL2 HOMEZ HSPA14 HSPA5 IFI44L IFNG IKZF5 IL10RA IL1B ILF3 ILRUN INO80D INTS6 INTS9 ITFG2 JCHAIN JMJD1C JPT1 JPT2 KDM1A KDM5B KEAP1 KHDC4 KHSRP KIF13B KIN KLF4 KLHL22 KLHL28 KMT2C KMT2E KMT5C KPNB1 KRAS LAG3 LASP1 LCK LEMD3 LIMK2 LPAR6 LPCAT3 LRCH3 LRMDA LRRC59 LRSAM1 LSM3 LTB4R LYN LYPLA1 LYSMD3 LZIC MAGOH MAML2 MAP2K4 MAP2K7 MAP4K2 MAP4K4 MAT2B MBD1 MBD6 MBNL1 MCUB MED13L MED7 MEF2D MEX3C MFAP1 MFSD8 MGAT2 MIDN MIEN1 MIER3 MINDY1 MMP24OS MMUT MOB3B MPEG1 MPV17 MRPL58 MRPS2 MRPS24 MTLN MTMR14 MYDGF MYL9 NAA20 NADK NASP NCK1 NCOR2 NDRG1 NDUFA5 NDUFAF6 NDUFB4 NDUFS3 NDUFS7 NEK7 NFATC2 NFKBIA NGDN NHP2 NIBAN2 NICOL1 NKAPD1 NOP53 NPM1 NR1H2 NR3C1 NR4A1 NRBF2 NSMCE2 NUBP1 NUP155 NUP37 NUP93 OBSCN OGA OOEP ORC4 OSBP OSBPL9 OST4 OTUD4 OXCT1 OXSM P4HA1 PA2G4 PACC1 PAFAH1B3 PAGR1 PAIP2 PAX5 PAXBP1 PCF11 PCYT2 PDE4D PELP1 PER2 PFDN5 PHF12 PHF3 PIGF PIGG PIK3R1 PIP5K1A PKD1 PLAAT3 PLEKHF1 PLOD3 PLPP1 PNPLA8 POFUT2 POLG POLL POLR2F POLR3B POP7 PPM1A PPP1R12A PPP1R16B PPP1R9B PPP4R2 PPP4R3A PRKDC PRNP PRORP PRPF39 PRR14L PRR7 PRXL2C PSMC4 PSMG2 PTCD3 PTGES2 PTMS PTPN11 PUF60 PUM1 PXN QTRT1 RAB11FIP2 RAB7A RABGEF1 RABIF RALY RAMAC RANBP6 RANGRF RASGRP4 RASSF5 RB1CC1 RBM25 RBM27 RBM38 RBM4 RBX1 RDH14 REPIN1 RESF1 REX1BD RFX1 RFX2 RIT1 RLF RMC1 RNF149 RNF169 RNF213 RNF31 RNF41 RNLS ROMO1 RP9 RPL19 RPL22 RPL34 RPL35 RPL35A RPL37 RPL37A RPL38 RPL41 RPRD1A RPS15 RPS21 RPS27 RPS6KC1 RPUSD2 RRAS RTTN SARNP SART1 SCAF4 SDF2 SDF2L1 SEC24B SEC61G SELENOH SELPLG SEPHS1 SEPTIN1 SEPTIN11 SEPTIN7 SERBP1 SERGEF SETD5 SF3B6 SFPQ SGPP1 SHPRH SIK3 SINHCAF SIT1 SKI SLAMF7 SLC25A17 SLC25A20 SLC25A22 SLC25A33 SLC25A36 SLC26A2 SLC26A3 SLC43A3 SLC49A4 SLC66A1 SLF1 SLTM SMAD3 SMAD4 SMAP2 SMARCA2 SMCHD1 SMG6 SMIM14 SMIM3 SMYD3 SNAP23 SNAPC2 SND1 SNRK SNRNP40 SP100 SPARC SPART SPATA6 SPCS3 SPN SQLE SRCAP SREK1 SRGAP2 SRSF1 SSR2 SSRP1 ST3GAL2 ST8SIA6 STAG1 STAT6 STIP1 STMP1 STOM STRN3 TADA2B TAFA1 TAFA2 TALDO1 TARDBP TASOR TASOR2 TBCK TBL3 TCEA1 TCF7 TENT2 TENT4B TENT5A TENT5C TFB2M TFEC TGFBR3 THRAP3 TIMM21 TLE5 TMA16 TMEM107 TMEM11 TMEM131L TMEM135 TMEM143 TMEM168 TMEM208 TMEM33 TNFAIP3 TNRC6B TOGARAM1 TOMM40 TP53 TRADD TRAF6 TRIM11 TRMT10A TRPS1 TRUB2 TSLIG2 TSTD2 TTC17 TTLL1 TUT4 U2AF2 UBA2 UBA3 UBB UBE2N UBFD1 UBN2 UBTF UGGT1 ULK1 UPK3BL1 UQCC4 UQCRB UQCRFS1 UTP25 UVRAG VAV1 VCPIP1 VEZF1 VMP1 VPS26C VPS39 WDR26 WDR48 WDR54 WDR77 XPO7 XRN1 YBX1 YLPM1 ZBED11 ZBTB17 ZBTB21 ZER1 ZFHX3 ZFP36 ZFP64 ZFPL1 ZFYVE27 ZHX1 ZMIZ1 ZMYM6 ZMYND8 ZNF146 ZNF207 ZNF22 ZNF227 ZNF250 ZNF251 ZNF277 ZNF287 ZNF326 ZNF394 ZNF460 ZNF507 ZNF518A ZNF567 ZNF570 ZNF598 ZNF611 ZNF675 ZNF7 ZNF706 ZNF766 ZNF780B ZNF836 ZNHIT2 ZNRD2 ZRANB2 ZSCAN5A
Column: CAC2-45-1123-s002.xlsx-Table_S8-Supplementary_Table_S8_List_of_lung_cancer-specific_eQTLs

Genes (15): ADGRG1 B2M CCL5 CST7 CTSC CX3CR1 GNLY GZMA GZMB GZMH KLRD1 NKG7 PFN1 PLEK PRF1
Column: CAC2-45-1123-s002.xlsx-Table_S13-Supplmentary_Table_S13_List_of_15_GNN-derived_core_genes_used_to_construct_the_CD8-brown_core_gene_score

Paper: PMC12479124
